Paper: PMC5215392
Source: Rummagene, which extracts columns of genes from supplementary tables. Genes are given as human symbols even where the study used another organism, and not in the table's order.

Column: FEB2-590-4147-s002.xlsx-Tabelle1-Gene_names
Caption: Table S1. Proteins enriched in SILAC‐based quantitative mass spectroscopy analysis of affinity‐purified TIM22  Click here for additional data file
Genes (49): VDAC2, HSPD1, ATP5F1B, ETFA, NDUFB4, VDAC3, MDH2, HSPA5, SSBP1, MRPS27, ATP5F1A, SFXN1, TIMM10, TIMM22, ARG1, COX4I1, ATP5PO, GSTP1, DLAT, NDUFV2, SLC25A3, PRDX3, LRPPRC, CS, UQCRC2, TFAM, DLD, RPS3, UQCRC1, SLC25A5, PGAM5, GM2A, STOML2, PDHB, AK2, HSD17B10, TIMM29, ATAD3A, DBT, DLST, IMMT, RPS14, HSPA9, PHB2, VDAC1, TIMM50, OAT, NDUFA13, PCMT1

Column: FEB2-590-4147-s002.xlsx-Tabelle1-Primary_Gene_Name
Caption: Table S1. Proteins enriched in SILAC‐based quantitative mass spectroscopy analysis of affinity‐purified TIM22  Click here for additional data file
Genes (59): GM2A, SLC25A6, PCMT1, NDUFA13, LRPPRC, ETFA, HSD17B10, MDH2, DBT, COX4I1, ATAD3A, TIMM50, TIMM10, PHB1, TIMM10B, TIMM22, PHB2, NDUFB4, VDAC2, HSPA5, GLUL, DLD, PRDX3, CS, SLC25A5, NDUFV2, DLST, SHMT2, GSTP1, PGAM5, ARG1, SSBP1, ATP5PO, DLAT, UBB, GLUD1, OAT, ATP5F1A, UQCRC1, AK2, VDAC1, STOML2, MRPS27, UQCRC2, TFAM, MT-CO2, SLC25A3, PDHB, RPS14, HSPD1, TIMM29, HSPA9, RPS3, IMMT, SFXN1, RPLP0, ATP5F1B, VDAC3, UQCRFS1
